Gene lists read by software from the paper's tables and supplementary files (Rummagene). Names were converted to human gene symbols, whatever the organism studied; row order is not kept.

Genes (6): C2, C3, C4A, C5, C6, C7
Column: fonc-10-00015.nxml--Location
Caption: were identified, including 44 cases of ORN and 31 of metastases. As shown in **Table 2**  Number and locations of the ORN and metastasis of the cervical spineC1C2C3C4C5C6C7Total

Paper: PMC6992573
